Paper: PMC5994407
Source: Rummagene, which extracts columns of genes from supplementary tables. Genes are given as human symbols even where the study used another organism, and not in the table's order.

Column: fphar-09-00550.nxml--Inflammatory_factors
Caption: Table **3**  Danhong injection (DHI) combined with PCI vs. essential treatment on inflammatory factorsIL-1IL-6IL-10IL-18TNF-αLpPLA2MMP-9Pentraxin-3
Genes (5): IL10, IL18, IL1B, IL6, MMP9
